Paper: PMC7523001
Source: Rummagene, which extracts columns of genes from supplementary tables. Genes are given as human symbols even where the study used another organism, and not in the table's order.

Column: 41467_2020_18648_MOESM4_ESM.xlsx-Supplementary_Figure3_b-Unnamed_1
Genes (6): BATF, DIO2, DIO3, IRF4, MAB21L3, STAT6
